Paper: PMC13754600 (part 8 of 10)
Gene lists read by software from the paper's tables and supplementary files (Rummagene). Names were converted to human gene symbols, whatever the organism studied; row order is not kept.

Column: 43587_2026_1247_MOESM4_ESM.xlsx-Ranked_vein_genes-Unnamed_1; 43587_2026_1247_MOESM9_ESM.xlsx-Fig_1g-Unnamed_1
Genes (1595): VCAM1 B4GALT7 ADAMTS6 CCL25 DEPTOR UGCG RDH10 FKBP11 PLXNA4 TRMT10C EVC2 NR1D1 SPDYA CD74 HSD17B4 REG1A CYGB LYST ACTB NR4A2 GAB1 PPARD RAB13 GOLT1B ANKRD50 TCP1 TKFC CACNB2 GIMAP2 MTDH CDC25B CYP39A1 CDK6 POLR1B ZNF593 FTSJ1 TAGLN ZNF423 SNN SBNO2 ACKR3 PMAIP1 PDIA6 ELL2 TCF12 TMEM135 TSR1 SLC25A25 CELF2 HRCT1 RGS5 ISLR LTBP2 CBX4 PDK4 MTSS1 PLCXD3 PYCR1 SLC41A2 IFITM1 RCAN1 NSUN6 C1QTNF1 POLR1C ARL4A LRRC8D ELN ACSM6 MCUR1 DNAJC10 APOA4 CD34 BCCIP CHST2 FLVCR2 TMEM18 CD79B DNAJC27 NME2 PRDX4 ANXA2 COL8A1 ADGRG6 KLHL21 ST8SIA4 TIMM8A REG4 ARPC1B NAV3 OLFM1 MED24 NUP210L ARG2 LAMA3 CCND2 ICAM1 MACROD2 PIGH CARMIL1 ROBO1 OTUD4 ADAMTS3 C5AR1 RERE HLA-DPA1 ARL4D MVB12B CAMK2N1 ZNF264 RALGPS2 CES2 CSF2RB NDUFA8 PPIB JAG1 GPM6A TLN2 SMIM24 UBASH3B LMBR1 CRIP2 TMED9 PIP5K1B SLC6A16 CDH23 MCTP2 ID1 HSD17B2 PKIG UTP4 ARFGEF2 NNMT NOP58 CTSL TRABD TCN2 CITED4 MUC3A LYZ ARSB LY6E HLA-DRB5 MDC1 SHC1 BMP6 POSTN NANS FRMD3 WNT2 DUSP5 FOXP1 EGR1 SERPINE1 FICD MME NFIL3 FAM167B FAU MAP7 NOB1 RRS1 TGFBR3 CSRP2 SLC9B2 FBP1 GAS6 TFPI2 EMP3 POLR3GL MAFB RNF145 SFXN5 TSC22D3 SLC2A4RG NOLC1 APCDD1 FKBP2 TIMM50 BOC KHK NOAZFP ST6GAL1 HLA-DRB1 LMO2 FAM110B CLEC9A IMMP2L ATP13A3 ACKR1 TTYH3 IMP3 SEC23B ITGB4 NXPE3 ITPKC SMIM3 ARHGAP20 DAAM1 TLNRD1 KRT18 RCC1 DNAJB9 OMD DISC1 STARD10 VIL1 SCARA3 IQCN TUBB2A HSPA4L DENND4C FBXO31 ITGA8 CCDC68 ITGA10 MARCKS CALR PKP4 OSBPL3 HLA-DQB1 FOLH1 COG7 TMEM70 CNN3 UBE2S NEURL1B JAM2 DHDDS FKBP10 SNAI1 MTFP1 CFTR HSPD1 TGFB3 FGF2 SPCS3 SYNPO MTUS2 TGFB2 PPIC HSPA1B ANXA1 PIM1 IGF2BP2 PDE5A LYVE1 TLL1 ZC3H12A PFKP APOL1 TMEM134 VCL SDK1 SLCO4A1 NR2F2 RUNX1 WDR3 EMP1 SLIT2 EFHD2 CHPT1 ANGPTL4 HEXA LRIG1 MTHFD2 ABLIM2 MGAT2 CLEC3B CDK5RAP2 DKC1 FBLIM1 THYN1 KLK10 TMTC2 ADAMTSL3 RNF122 IGFBP2 SYTL4 AKR1B10 MTRF1L AQP1 GLIS3 CNTNAP3 NRXN3 ARHGEF3 TBC1D30 PRCP CRHBP MAP2K3 ITPR3 RFK NFKBIE CREB5 HHEX BCAM MBOAT2 C11orf96 PDGFRA SSH1 ICOSLG JUNB NRN1 HELZ2 PLEKHG2 HNRNPA1 SRSF12 PKNOX2 GAREM1 CFH AMN ACE2 PUM3 SEC13 ADRB2 FOSL2 APOB BEX2 ZNF385A ZDHHC16 TNFRSF11B MEOX2 ANKRD10 DNAJC3 CRTAC1 NFKBIA MYL4 GOT1 RIPK2 ARC TVP23B SMYD3 MSC FBXO21 PSAT1 STYK1 SOX17 ERI2 NFKBID EXOC6 CSTB EBF1 BMX TOPORS TMEM230 CAMK1D WHRN NUCB2 ZNF521 GRN SULT1E1 PARD3 ACER2 TAGLN2 FKBP1B FER HSP90B1 DOC2B GLCE SLC33A1 CCDC138 SELENOM SEC24B FBN1 CX3CL1 CCL23 HLA-DPB1 TOR3A EIF4A1 GPHN MYO1A EFEMP1 GRB14 ATP8B1 VIM HERPUD1 HIPK3 ZHX3 GSTA1 MEDAG GMPR NDRG4 DOCK11 FBXO34 SMIM10 CTTNBP2 RAPGEF5 VMP1 ACTN1 DMBT1 SPINK5 RALGAPA2 TANC2 NFKB2 MPZL3 TACR1 HTR2B GRPEL1 EDIL3 SEMA6D PPAT CDKN1A MTHFD1L TTC21A VAV2 TUBB4B KDM7A PTPRF ACSL4 PKHD1L1 C1orf21 TFPI FAM171B JUND ANKRD33B CD302 HYOU1 PPP1R14B HACD1 ZFP36 HSPA2 MSRB3 BNC2 ID4 S100A6 MAP1B KDM6B PROS1 SH3RF3 COL3A1 GHR TSPAN6 FAM43A RBM15 MYO1B NOVA1 DIXDC1 NKIRAS1 IER5L KCTD12 CYSLTR2 ITM2B NOP14 P4HB SAT1 SEC24D ASPH SPINT2 SOX7 STC1 ZNF608 RPN2 UGGT1 MCFD2 INMT LYPD2 HLA-DMA TNFRSF19 IL4R LMNA SLC5A1 CDC42EP2 PLCB4 DDX21 SLC35G1 SAMD5 CTSH MMP14 PRAF2 PLAC8 CALU NUAK1 ALDH1A2 ZEB2 PRNP TGM2 TSLIG3A RASA4B GIMAP4 SLC7A2 TNFRSF10D BDKRB2 MYO1E PERP PLEKHH2 CFAP161 CPLX1 RASAL2 SMAD7 KLF7 HTRA1 NFYB SMYD2 EIF1AD SVIL ENPEP TLR2 PTPRB AMOTL2 SGMS2 MMP16 RBP4 BCR ENPP2 ARRDC3 TAF13 GLA SULT1B1 AKT3 LRBA KCTD3 PLVAP ELOVL7 SRGAP1 CDA PDXK PELI2 RELL1 G0S2 TBC1D2 CPNE5 DLL1 TRIM5 REG3A TRAF4 PARP11 LCN6 HS6ST2 CACNA2D1 STX11 BAK1 GABARAPL1 ST3GAL6 SEC61G MT1X SERPINB9 SRPX AOC1 DEFA5 TRAF1 PCDH7 CABLES1 FAM3B KLF4 RAPH1 ATF3 CCT5 PCDH19 SLC12A6 MEIS2 SPINK1 CNTNAP3B SURF4 TRIM16 KIAA0040 CEP112 RND1 SLC25A51 CSGALNACT1 CCDC69 IL6R ANXA3 INSIG1 VWF ZNF121 PDLIM3 HSPE1 IL6 BTBD2 NXN BGN DRC11 PLA2G4A RBPMS PLEKHG6 DNAH5 MID1 SH3TC1 ERRFI1 PLOD2 SNTB2 TMC5 TNIK ACAT2 MYBBP1A IBTK LYPD5 SPRY2 RND3 SLC22A4 PKD2 TLR4 AKR1C1 NLGN1 CHST15 NDRG1 FMNL2 CEACAM19 SH3BP5 LAPTM4B SLCO2A1 AHSA1 ABHD2 HMOX1 S1PR1 PTGS1 PTPN13 HSPA8 THRB SLC1A7 INHBB IL33 NOCT CA13 IGFBP4 TRAF3IP2 PCDH1 TNFAIP3 CD276 MT1A MANBA DPEP1 AGPAT5 ANO2 AKR7A3 FMO5 JPT2 SLC2A2 NACA ZCCHC7 GNG10 F3 LBH SIK2 FRMD4A GAB2 GDA NQO1 BHLHE40 COTL1 CSF3 WFDC2 TENT5C CXADR TNIP1 TMEM178B BMPER GNG4 PTGS2 BTD LDHB TSPAN18 SYVN1 CLU SHISA3 CDH6 CBX6 C21orf91 FKBP5 ZNF385D PRICKLE1 SLC1A1 EPB41L4A KCTD8 WRN NFKB1 ITGA6 ANPEP IER3 PPM1N MMP10 CPXM2 GALNT15 RSL1D1 LCN2 BATF MYH14 ALDH1A3 TRIM21 CTPS1 KLHL3 TM4SF5 RARB SESN2 OAS1 ITPR1 ASAP3 SEC61A1 TUBA4A GBP4 LHX6 SLC16A6 C1R MMP28 PRSS23 PGAM5 SCN1B ZNF467 MARF1 SYBU EBPL ECSCR FABP5 CALM2 CD55 GIMAP6 LRRC32 CASS4 MAP4K4 ANXA6 CACHD1 LDLRAD3 NIFK NET1 LMTK1 SLC13A2 STC2 NKX2-3 GRIA3 CTSS CNKSR3 IRF1 SH3BGRL3 C9 PPDPF GATA2 PHF21A TOP1MT TM4SF1 GJA1 RSPO3 CCL2 VAMP8 MAP3K5 FAM110D MMP1 MAP3K8 GADD45A CFI GNPNAT1 NOS1AP NUDCD1 CPVL HLA-DMB ITSN1 AIM2 SI PREB RNF19B ESR2 PDIA4 ST8SIA6 GIPC1 PPP1R36 MGP SYNGR2 GADD45G SNTG2 ADM MYADM CD274 PTGDS APLNR GOLGA3 TNFRSF10C WWOX SPC25 GNA14 KIF26B SPCS2 CCDC80 FABP4 PELO SPOCK1 EBNA1BP2 MET PVR ISG20 AFF3 MMRN1 CLIP1 PCK1 KAZN EHD4 EGLN1 CACYBP OPA3 IRAK2 HSPG2 MILR1 RYR3 GOLPH3L NFE2L1 GSTK1 SRM GUK1 DPP4 DPAGT1 FOSL1 RGS16 ABL2 CST3 TRPM6 SYT15 SEMA3A TIAM1 LRRC4C GOLM1 GADD45B SEC11C LEPR PROCR SNX32 RXFP1 SEMA6A GABRA2 SRPRB SLC15A1 TMEM176B LY96 DKK3 MGAM SFRP1 ADGRL3 ABI3BP FOXF1 THBS1 TNFRSF10B BRMS1L ASS1 RRP1 GCLM OAZ2 HIVEP2 AEN TIMM17A IGF2 PGM3 PDIA5 GPATCH4 PDE3A NCKAP5 PDZRN3 DNM3 RASGRP3 GSTCD XBP1 FAR2 CTSC EIF4EBP1 TIPE3 KANK1 F2R LEF1 AP1S2 ABCA1 KCNT2 IRS2 SAMD4A UAP1 TBPL1 PRAP1 MTO1 SH3BGRL2 RIMBP2 PTRHD1 SCN3B CDC42EP4 CYCS BTF3 MAPKBP1 HMGN3 MRPL43 NPM1 EIF4G3 KLF5 PLAT USP12 SHISA2 HIBCH SERINC5 UPP1 UBE2D4 MYO10 SOX18 HSPB8 SLC39A4 PRRC1 SLC16A5 HAS2 SLC35B1 RELT SEMA3D ZSWIM4 ABCC4 OSBPL10 DNAJB11 ALG2 CHP1 FMO2 BMPR1B EXOC6B FOSB TPBG ARID5A TMEM39A IL1R1 HSPA13 GCH1 LRG1 PDLIM4 SPRY1 GALM BNIP3 SLC16A3 HSP90AA1 PMP22 C14orf132 RAB11FIP1 CSRP1 RETSAT ART4 PDK1 GMPPA CHST11 MYRIP RFTN2 LTV1 HLA-DQA2 SPSB1 SSR1 THADA ABCC8 CXCL3 SNCA STMN1 STARD8 PBX1 MARCHF3 TNFAIP8 POLE4 FYB1 CEMIP BATF3 CTNNAL1 TSPAN12 C2CD4B PDLIM1 NTN1 BOLA3 RAPGEF4 DERL2 NAMPT ZNF524 LRIG3 SH3RF2 SLC4A7 NIP7 SULF1 MCAM MAD2L1BP PHLDA2 BMP2 HLA-DOA TUBB6 HDAC9 MAGI1 ETV6 RORA FABP2 PITPNM2 PRR5 EIF3I SNAP25 LAP3 PEX5 MYDGF TAF4B DDIT3 IMPDH2 DUSP23 BYSL DENND1A ADIRF SLC11A2 PLA1A LONRF3 TSHZ2 TXLNA ZNF267 ADM5 SLC29A1 RNASE1 DARS2 LITAF LPIN1 TMEM100 SND1 GTF3C4 TESC TRIB1 ZFPM2 ANXA2R PYCARD PPP1R10 FRMPD4 MX1 RAMP3 TOMM34 STK33 SOCS1 PGM5 CYP26B1 NTS MANF NPDC1 HLF NR3C2 SOD2 MECOM GIMAP7 OTC INPP4B RCL1 MCTP1 PLEKHA7 PTPRE ERN1 IGFBP6 FAM171A1 ADAM23 SLC2A5 APBB2 BACE2 CCDC3 NHS YPEL2 DUSP6 AGPAT2 TTC7A FAM117B ASNS GSE1 MPV17 ABCB1 TRIB3 ADGRG7 NME1 GATA6 C1S OLFM4 IQCJ-SCHIP1 GYS1 EFNB1 TMOD1 SFMBT2 TSPAN7 IL32 PIR YIPF2 GSTO2 RTN2 FOS SEPHS2 MGST1 SELENOW VASP SNCG NFATC1 TRAF3 TIFA CDK2AP2 SPRYD3 RIMS2 PCBD1 CEMIP2 GFPT1 PTGIS PTPN6 CKS1B PDXDC1 BCL3 FAT1 PBLD SNCAIP PLEKHG1 PIM3 SLC16A1 NOP16 MERTK CXCL1 LARP6 ARID5B SLCO3A1 PGD PRPF4 RP1 TVP23C IFIT1 CLCF1 EBF3 LPCAT4 ABTB2 AKR1C3 ABLIM1 TLCD2 AFAP1 ALOX5 VWA1 CALCRL TMEM223 IDI1 LGMN BDKRB1 SPIDR CCSER1 UGDH TNFRSF1A FKRP CCNG2 SPARCL1 CISD2 HES4 GTF2F2 CYP1B1 PDE7B ST6GALNAC4 UNC5C GLRX ASRGL1 VEGFA RIPK1 LTC4S BCAT1 CELF4 HLA-DQA1 TM4SF20 TXN ABCG2 AOC3 SLC7A1 ARHGAP28 SIRPA MPZL2 KCNJ6 TMEM214 RNF180 MYOF DOK5 NUCLEOLIN C7 DNAJB1 CMIP HSPH1 HILPDA SLC26A7 FJX1 SDF2L1 CMTM7 NRG1 PUS1 TYMP SLC26A2 HS3ST1 NXF1 LPIN2 CTHRC1 SPNS2 RHOU TKT BTG2 TRABD2B TWSG1 PLA2R1 RASSF9 FKBP1A PAK1IP1 WDR49 DEDD MAPRE2 ACO1 HSPA5 NFE2L3 LGALS3 F2RL3 CFAP45 NOSTRIN PDZRN4 ICAM4 LRRC1 ATP10A CP FAM107A EMC4 PLK2 CKS2 ITGB3 KHDRBS3 ODC1 TUBA1C TXNRD1 RHBDL2 ERLEC1 SMAD1 CCL14 APEX1 EID3 UCHL3 STXBP6 SUPT5H DIAPH2 MRTFB SCARB1 AK1 YRDC GNS ABI3 HGF PALMD RASA4 SLC3A2 RRP1B JUN PLEKHO1 CD59 CLUH TMEM176A IGFBP7 GMDS FAM124A MPZL1 SELE PPP1R13B SLC7A11 PQBP1 CRELD2 CCDC149 DDR2 SMAD3 MRTO4 C2CD4A ALCAM RBP5 SULT1A1 HIF1A UGT2A3 MARK4 ITGAE KLHL14 SEMA3E C6orf141 DEFA6 EEF1B2 MAFG RBP2 LDHA SOX5 TUSC3 BIRC3 CYTL1 LSMEM1 BCAS3 CLDN11 HEPH EMILIN2 IFRD2 EPB41L3 RAB3C GJA5 EVA1C PTK2B PPP1R15A SNED1 ENTPD1 FOXC1 TPO MAOA GPRC5A CDH11 ADGRG3 CACNA1C NOS1 MAT2A RACK1 HNF4A HAPLN3 CLEC14A NR4A1 AKAP12 DHFR TMEM273 CD320 SOX6 CXCL2 SLC40A1 TXNIP OSTC TPD52L1 SLC38A1 METRNL EDN1 BAG3 GCLC MADCAM1 AKR1C2 FRMD4B TBC1D4 EHD1 HSPA12B HMGA1 GAPDH CEBPD NRP2 MTTP ADAMTS9 LOXL2 ANKRD29 NBR1 IPCEF1 NRIP1 PNO1 SEL1L UBE2E2 KRT7 CORO2A NHP2 VCAN HOXB7 HBEGF SLC9A9 TUBA1A TNFSF9 LRRC49 GPAT3 G3BP1 HLA-DRA ITM2A ARL4C ARHGEF9 ZCWPW2 ANK3 STARD4 KCNIP4 RELB FNIP2 EIF2S2 ZBTB2 ALDOB B4GALT6 PCDH17 NRG3 HNF4G EPHA2 LRRC75A PNMT STIP1 RALGDS SORBS1 TNFAIP2 NR5A2 ACVR1 SLC16A7 GPSM2 SSR3 LAMC2 FBXL7 GUCA2B PPRC1 ICAM5 CADM3 REL RGS2 TIMM10 ID3 C9orf40 CDHR2 PPAN PGAM1 EIF4A3 NCOA7 FGF18 CD93 NTN4 ADAMTS1 CDHR5 CDR2L COA7 FLRT2 TEX14 CRTC2 SNX8 CBLB RAMP2 CBR3 SPHK1 ELOC CCT2 HIF3A PCED1B HM13 TACSTD2 NAALADL2 CENPL SPRED1 CSF1 FBLN2 RRAS NT5E NOP10 MB21D2 GMPPB MLPH SELP ANXA13 SELENOS SLC2A3 AHNAK2 EGLN3 PNP C1GALT1 CCT7 KLHL13 TSPO PREX2 TTI2 TRIM69 ALPL COL15A1 AK4 DNAH14 MYC PITPNC1 CEBPB ARHGDIB KHDRBS2 MEOX1 IFITM2 PDIA3 ATP1A1 THSD7A LIFR BMP4 RBP7 IL33R URB1 PIAS2 SOX4 KRABD2 DLGAP1 RRP12 SLC44A5 PITPNM3 NFKBIZ NOP56 MEP1A ZBTB7C GTF2H5 CXCL8 PLAC9 POLR2A IL18R1 MFHAS1 MAGI2 LRRC23 MT1M VEGFC IL17RD MARCKSL1 SERPINB1 IL10RB MATN2 NOP53 EGR3 THBD DNAJA1 PMM2 CLIC2 IFRD1 TIMP1 CCDC71L LYAR PHLDA1 MUC17 ZNF598 PPCS PLAUR CASP1 GRAMD1A HSPA1A C3orf52 PLPP3 GNL3 CPE RAI14 IER5 GPX3 LTBP4 TNFSF10 REC8 WDR17 CGNL1 SEMA4A ANXA5 SETBP1 C1orf115 EDNRB MAN1C1 DAPK1 DPYSL3 POLG2 PDCD11 GNL2 PDE2A BASP1 LHFPL2 ENO1 ADAMTS4 TRAPPC6A HES1 SERTAD1 DNASE1L3 SHMT2 TMTC1 FBL CAV1 SLC6A19 CITED2 PCK2 CD9 IRX3 S100A9 ZNF503 ARL5B CRY1 CNN2 HELB EIF2S3 MALL TEAD4 AQP3 FAM13A SHB CD109 VAMP5 PRKAG2 RASSF8 APH1B REG1B TMEM37 P2RY1 COPG1 RARRES1 NPAS2 BZW2 HRH1 PLSCR2 ARAP2 PDE12 GGT5 NABP1 ARL1 SHROOM2 GORASP2 ITGA2 GLI3 LMAN1 CDC27 OAT MDK SLC25A44 PDE4D SOCS3 NPC2 FRY MRPL37 LXN MYO5C SACS PTAFR CMKLR1 ZNRF1 KLF2 NUDT4 ADGRL2 ANAPC13 IL6ST TCAF2 KDELR2 CYSLTR1 PLIN5 L3MBTL1 PLIN2 FKBP4 MRPL11 EMP2 SESN3

Column: 43587_2026_1247_MOESM4_ESM.xlsx-Ranked_lymphatic_genes-Unnamed_1; 43587_2026_1247_MOESM14_ESM.xlsx-Extended_Data_Fig_2h-Unnamed_1
Genes (649): PLEKHA4 NPAS3 MAFB P3H2 GABRE PLTP PHF6 ALDH2 C2CD4C NEXN PLEKHG3 DSP PCBD1 FLT4 ABLIM1 CUEDC1 MDFIC ZNF521 FHIT LYN EPB41 MEIS2 ARHGAP10 OSBPL5 PLSCR4 CAMK2N1 KHDRBS3 NIBAN1 PLD1 MAP1B ABHD17B C1orf198 NFKB2 SPSB1 GPM6A PDGFA PNP SNTG2 LRRN2 GPAT3 HGF PRR5 C17orf58 CDON PDE4B SYT1 HIVEP2 PANX1 GRIA1 UBTD1 PELI2 PPRC1 PRR5L PLCE1 SLC22A23 MAP3K5 FZD10 MMP2 TENM3 CMTM3 EPHB1 HOXD8 PRRG3 MID2 GNAT3 OSGIN2 PIEZO1 STOX2 CHCHD10 GJA4 P4HA3 ADGRG3 BCL2 CNTN4 TNIK TCTN3 NT5E FRMD6 HS3ST2 GPRC5B RCAN1 UNC5A PAQR3 TLL1 SLPI FN1 NBN SEMA4D OTC RBP1 TCFL5 PGM5 CDKL1 CD36 ZNF467 BACH1 S100A10 SAMD4A CAMK1 IFIT2 DTX4 CERS6 HOMER3 EPB41L2 SYNE3 CAPG TMEM100 INSIG1 EFNA5 FMOD MFAP2 MFAP4 CERS4 LRMDA DDX10 PRELP PCSK6 COL6A3 PCLO FGD6 ANTXR2 SPHK1 CHSY3 RRP12 BTBD19 LRRC70 HRCT1 PDXK BCO2 FLRT2 MSR1 CFAP54 NEO1 WDFY2 CXCL1 DDR2 ZFHX4 ANKAR ICOSLG TNFAIP6 NRP2 RNASE4 PLCG2 FAM107B CD9 FGL2 LRCOL1 GSTM3 TRIB3 TANC2 NFKBID TMTC2 RTKN DPP4 C6orf141 GDF15 COL23A1 TSHZ2 SVIL ZFHX3 SV2B IRF8 BIN1 CCND1 PALM CHST15 ABHD2 GYPC ACKR4 ALCAM PRKAG2 PDGFC LRG1 LRRN4CL CCDC39 CCDC141 MRC1 LAMA4 RNF144A TGM2 PDE1C KBTBD11 RAB24 SMTN ICAM1 MYL6B SNCA FGR ALDH3A2 FRY SCARA3 MAF PLA1A SBSPON PHLDB2 SDC4 MYO1D LONRF3 PLPP1 LAPTM5 PARD6G PKHD1L1 BMX DKK3 LEPR ECHDC2 CDKN2C PLIN5 MPP7 KLF12 TMOD2 CTTNBP2 CCL2 NR2F2 KIAA0825 HSPA6 MAN1C1 RARRES2 ADAMTS15 MAOA DNAJB1 PIK3C2G MGST1 MMP17 ACKR3 GUCY1A1 FAM171B HMOX1 PDLIM4 DHODH MICAL2 TSPAN11 NR6A1 ARSJ PRKAA2 UNC5B NRXN3 GLT8D2 CD302 TRPC6 PROX1 GGT5 ITGB8 COLEC12 FBXO17 WFS1 HOXD9 TMED3 RORB TGFB3 NFATC1 FAM162B NTS TGFBR3 CTHRC1 PCCA ITSN1 SCN3A LIF AZIN2 PHLDB3 MMRN1 FABP4 ZFPM2 ARHGEF9 FSTL3 PLCB4 ADCY5 TMEM120A MSRB3 CREB5 BMP2 GRAP GALNT6 LYPD6 FBN1 BAZ1A EPB41L4B TNFAIP2 MSMP DLG2 ADD3 TNFRSF11A SGCD FHL2 TC2N RELB GLIPR2 LYVE1 DEPTOR LTBP1 VAV3 PILRB TBX1 PTPN3 NXN IRAK2 EYA1 CD82 STXBP6 TGFB2 NR2F1 IL7 THSD4 EFEMP1 VSTM4 STX18 NUDT4 PLA2R1 KALRN RAB11FIP1 GRAPL FAM89A COL4A5 SEMA3A ISG20 SOX4 FAM222B PLEKHA7 TNXB INPP4B PPP1R9A CFH HS3ST1 LRRC15 PSORS1C1 SEMA3D PDE7B GALNT10 PERP MAN1A1 SLC27A3 PDPN PRRG4 CSGALNACT1 NOX4 IGF1 SYNM SLC39A14 IGFBP5 PAPLN EBF1 ABLIM3 SNCG TMEM51 TRMT9B ZNF831 AKR1C2 RAB3IL1 ADAMTS6 AUTS2 CHRDL2 NOP2 NAV1 DAPK1 CDH22 NALCN ZNF385A UCP2 NOCT MAFF SQSTM1 TCEAL2 TFPI COL6A2 MYO5C RBM20 STK32B RHPN1 CRY1 CHRDL1 ADM ADAMTS12 ANKS1A ACKR2 ART4 ANKS1B ARHGAP42 CD276 AGAP1 CDC25B EGLN3 PRICKLE1 GRIN2B TIPE3 PARD3 SGMS2 FOXC2 NUPR1 KIAA0513 METRNL MVB12B MYO5A GPSM3 EDNRB DENND2A PTX3 HIVEP3 ADAM22 HSPA1A SCG3 LAYN LAMB1 KIF3C VPS35L PPP1R2 SLCO2B1 KIF26B MEGF6 TMEM176B HECW2 NINL CCL21 ZMAT3 ADAM12 STMN1 ATP9A BBS9 RNF19B CCDC80 TPCN1 FRMD4B LAMC1 CD200 ALPK3 ADAM19 ACKR5 ADAMTS4 CCDC102B MT1X IGSF3 TMEM217 CTDSPL RADIL GLIS3 SORBS1 PTPRE RGL1 NR1H3 L3MBTL4 NHSL1 DEGS2 TRAPPC9 SHC1 CXCL8 PLAC9 HSPH1 MYH10 ITM2C SLC9A9 CSF3 BAMBI RAB40B NTN1 TNFAIP3 DMKN C3orf52 SDK1 HES1 PRKCZ MT1E ALDH1A2 TSPAN5 TFF3 FAM110B STAB2 NPC1 UNC13B THSD1 REEP1 MAP4K2 KLHL4 PTCHD4 FXYD6 MGAT4C SNED1 CD38 NRG3 PRKG1 APBA2 C12orf75 SCN9A MARCKS KCNT2 BHMT2 SCN3B CROCC TP53BP2 KLHL29 GUSB DOCK5 SNCAIP PROCR TRPS1 DOCK8 MMP14 HOXD3 MAML2 PIEZO2 MBOAT1 NFATC2 APOD NOD2 ISYNA1 RAB31 AOAH OAF KCNIP1 SERINC5 NT5C POF1B ANGPT2 SLC7A5 CDC14B TRIP6 RCSD1 SERPINB1 SMOC1 PHLDA1 NANP EMILIN1 ABI3BP COG7 FOSL1 DMTN NCEH1 PALD1 MGAT5 NECTIN3 TIMP1 BIK PRXL2A ZMYND8 SH3PXD2B MEDAG KDM6B ACHE FCGR2A ZDHHC14 RTN1 USP13 AEBP1 PDE1A SIRPA BCL7A SLC7A1 TRAPPC6A FABP5 RASSF9 PTPN14 EFCC1 HMCN1 CNTNAP3 CABLES1 MAPK7 MMP16 AGBL4 ATP10A RGS16 PLSCR3 GJC2 ADAMTSL3 LGALS3 SCNN1B SLC24A1 CRADD PSEN2 DSEL CGNL1 IQCK LTBP2 ST8SIA1 STON2 NCAM1 KRT18 FN3K SGIP1 NPNT SMAD1 CATSPERB LRRC1 OSBP2 DTX1 ABCA4 FAM174B HOMER1 CNKSR3 AKAP12 GAS7 RELN SPATA6L RHOJ PRKCA TXNRD2 PTGFRN ERCC1 SLC41A1 SMYD2 CRTAC1 CRIP1 ITGA9 MITF LRCH2 GCLM PLA2G4A HSPA1B KANK3 CTSD DSCAML1 RAB32 REPS2 TSPEAR ELN ALDH1A1 TMOD1 PCID2 SGCE MCTP2 NAV2 SOD2 ENDOD1 KCTD17 STAP2 DYNC1I1 PPFIBP1 CLIP2 CLDN11 PARD3B FOXP2 PGAP4 DLGAP2 B3GNT7 SLC38A1 IRX3 ARL4C TMEM98 BMP2K RNF152 ODC1 LOX GLRB NADK2 AKR1C1 FSCN1 FBXO42 SRGAP3 BCAT1 EPS8L1 CELSR1

Column: 43587_2026_1247_MOESM5_ESM.xlsx-TFs_aged_v_young_all_tissues-Unnamed_3
Genes (662): NR3C2 POU2F2 PLAGL1 ERF TFAP4 BTG2 MECOM KDM5A BACH2 PBX2 ETV1 E2F7 PITX3 CEBPB ZHX2 GSC MEOX1 NOTO E4F1 TEF TFDP3 SOX2 FOXD1 REST BACH1 FOXG1 KDM5B TCF4 PIAS1 VDR E2F2 KLF5 TFAM GATA6 PAX8 SF1 SMARCA4 SIRT1 NFIL3 RORC HIF1A MYC PRRX1 KAT7 KLF2 STAT6 DOT1L ETS1 TCF21 ETV2 MLXIPL HOPX EBF3 ZNF263 SMAD1 IRF8 HSF2 ABL1 KLF6 NR0B2 FLI1 NFKB1 HOXB13 ETV5 IRF9 ASXL1 HOXA10 HDAC5 PEG3 NR1I2 PPARGC1B FOXP2 NR2E3 MTA1 KDM5C FOXO4 MTA3 RFXAP NKX3-1 BCL6 FOS CEBPD STAT1 GRHL2 EHF SRY CEBPA ARNT MYCN ZBTB17 NPM1 HOXB5 HMGB2 HESX1 NFIC TP63 TBX2 SKIL TEAD2 GATA1 EP300 BARX1 LMX1B MEIS2 TBX18 GCM1 ZMYND8 ZNF382 MTF1 SMARCA1 HDAC3 NFE2L2 TBPL1 ZEB1 VSX2 HNF1A HHEX PAX7 ARID3B NUPR1 HDAC9 MBD1 CREB3 TRPS1 IRF3 ETV3 FOXF2 RARA MYF6 ID3 CTNNB1 CEBPG AR ASCL1 SFPQ PAX4 TFCP2 HIPK2 THRB FHL2 BCLAF1 IRX1 KLF15 NCOR2 TBX21 ZEB2 ZNF148 PML POU2F1 YBX1 POU3F2 EGR1 NCOA2 SATB1 HSF4 MSX1 MKX DMAP1 FOSB HOXA7 SP2 FGF2 ZNF436 TBX1 HOXA13 GATA3 KLF3 ZFX TBPL2 GATA2 NR5A2 PBX1 DLX2 DLX5 STAT2 ZNF91 OTX2 JUNB NR1I3 ZBED1 HOXB4 MEOX2 EGR4 FOXP3 SMAD3 HOXA5 GTF2IRD1 HOXA11 SREBF1 PIN1 MYOG PAWR HES1 ING4 TGFB1I1 SETBP1 FOXD3 HIF3A ELK3 TFDP1 PAX9 HR EWSR1 HDAC4 PAX6 NFIX NCOR1 ISL1 KAT6A KAT6B ARID1A HMGA1 MEF2D ZNF335 NFIA DLX3 USF2 RARB ZNF160 NR1H2 KAT5 ARID4A MAML1 PROP1 HEYL BARX2 NRG1 LMX1A MYT1 ELK1 TLX1 SPIB TCF3 BHLHA15 NR2F2 UBTF SOX4 BRD4 MXI1 SOX11 RXRB ZFPM1 EBF1 NEUROG1 AIP AIRE ESRRA ZBTB7A SP1 FOXO1 PPARG POU4F2 CDX1 GATA5 HOXB1 OLIG1 MYRF SCX NFATC1 HOXD13 HOXD4 DBP HOXD1 POU1F1 NFYC ZBTB18 CUX1 TAF1 BCL11B EN1 SOX7 MZF1 STAT5A SIN3A MEF2C FOXA1 SMAD9 WT1 PGR CTBP2 ZNF76 POU3F1 SP4 FOXP1 MXD1 HINFP APEX1 TBP TCF12 PAX5 ID4 ASCL2 TBX5 KDM5D SP7 HBP1 SSRP1 NR5A1 TWIST2 MYBL2 SPIC NKX2-2 GRHL3 KCNIP3 NR2E1 PPARA TOX3 SMAD5 TEAD1 STAT5B RFXANK HIVEP1 TCF7L2 EZH2 CRX FOXJ1 PITX2 TFAP2B EGR2 THRA SOX18 PURA FOXM1 TFAP2A CDX2 TFE3 FOXA3 CREB1 ZBTB7B NR2F6 SRF RUNX2 PAX2 MEF2B NFIB SALL3 ARX FEV NSD2 KLF9 HOXC8 CTBP1 RORA ESR2 RFX5 SOX10 SOX9 DLX4 RUNX3 IRF2 SOX5 HOXA1 NR1H3 KLF8 VHL CTCF RCOR2 NANOG ZGLP1 FOSL2 ZNF395 PITX1 SATB2 ZIC1 NOTCH1 XBP1 IRF7 ELF5 FOXF1 HLF MYOD1 NFATC3 MAX RXRA SNAI1 SIX1 E2F5 ID2 ARID5B NFE2 MAZ NFKB2 PREB IKZF1 NFYA LHX8 STAT3 NFAT5 FOSL1 RARG ESRRB TADA2A RUNX1 DNMT1 SALL4 GLI3 HDAC1 PARK7 MED1 SALL2 ZNF699 TBX3 NEUROG2 MITF CEBPE PHOX2A SMARCA5 TRIM28 NR4A2 ATF6 CREB3L3 ZNF143 ZNF300 IRF6 NONO EPAS1 E2F3 FOXC1 PDX1 CTCFL ARID4B PROX1 E2F4 HAND2 CREBZF MECP2 NR0B1 FOXA2 CXXC1 SMAD2 HOXB9 CREB3L1 CREBBP ZNF354C FEZF2 EGR3 MYOCD NRL CREM SMARCC1 ETS2 NR4A1 NCOA1 SNAI2 GFI1B HMGA2 HNF1B CEBPZ BHLHE41 ESRRG HDAC7 PBRM1 THAP11 NKRF BRCA1 DNMT3B CREB5 POU2F3 LMO2 FOXI1 BCOR TP73 SOX17 ZBTB16 PRDM4 TFAP2C RREB1 LRRFIP1 ENO1 HTATIP2 ATF7 ZNF236 RELB IRF1 OLIG2 NEUROD2 NKX2-5 SOX6 ERG CIITA FOXC2 NR2C1 TSC22D1 TBX15 NR1D1 FOXE1 YAP1 NEUROD1 HEY2 TWIST1 GLI1 LITAF KDM2A BMAL2 ETV6 PHF20 NR2F1 NEUROG3 JARID2 RB1 CLOCK ZKSCAN7 HIVEP2 NR1H4 USF1 RELA HDGF HLX PRDM2 GTF3A MNT VENTX PRDM1 PKNOX1 FOXH1 LYL1 ELF1 E2F6 PPARD ZBTB33 KLF13 NKX2-1 NFATC2 ZNF202 ZBTB4 HEY1 BCL11A MEIS1 TBXT ZFHX3 EOMES NEUROD6 NRF1 MAFK ID1 TEAD4 KMT2A NAB2 SP3 NR2C2 FOXO3 PLAG1 MAFB E2F1 HNF4A WWTR1 ETV7 MEF2A AHR ETV4 JUND KAT2B ELK4 ZFPM2 SRSF2 TTF1 ATF5 MSC GATA4 SPDEF TP53 HOXB7 NFYB PAX3 HOXC6 ELF2 KLF12 FOXQ1 MAFA HOXB2 BMAL1 ZGPAT MBD2 IKZF4 JUN ESR1 IRF4 DEAF1 MSX2 GLI2 SMAD7 ZNF350 LHX2 ONECUT1 NPAS2 NFE2L1 NR3C1 TCF7 SPI1 HIC1 ATF3 SREBF2 FOXN1 KLF7 YBX3 ZFP42 ATF4 YY1 NFATC4 POU4F1 RFX1 GABPA MLXIP NCOA3 BATF ELF3 ELF4 RBPJ PATZ1 DMTF1 IRF5 KLF11 HOXA9 GTF2I ATF2 MAF TGIF1 TRERF1 SIM2 HOXD3 MYBL1 ZNF362 ZNF384 REL MYB BHLHE40 ZNF804A KLF10 NFKBIB VEZF1 KLF17 DNMT3A NFE2L3 EMX2 DDIT3 POU5F1 TAL1 STAT4 FOXL2 NR4A3 KMT2B ATF1 PPARGC1A KLF1 NR6A1 HSF1 FOXO6 MYF5 LHX3 JDP2 SMAD4 GFI1 KLF4 HOXD8 BCL3 ZNF331 SMAD6 OVOL1 TET1 LEF1 TBX20 MAFG

Column: 43587_2026_1247_MOESM6_ESM.xlsx-Consensus_cutoff_tissue-level-Unnamed_1
Genes (936): TOMM22 ADIRF RANBP17 SSB COX6B1 CPSF2 RANBP6 UBIAD1 UXT ZNRF3 MCF2L2 DHCR24 NFKBIA RIMKLB WWP1 COA5 PMM2 RASSF4 ENOX1 DDX21 BAG1 TSPAN2 SFXN1 SMAD9 COL18A1 TGIF1 COX8A AUTS2 LPL SHC1 SH3GLB1 EMP1 ZNF790 VWA1 ARID5A NR2F2 SRPX ATG101 ENO1 DNAJB1 STK38L WDR74 FAU ANO2 THSD1 TGOLN2 TMEM179B HSP90AA1 NR1D1 ZDHHC14 PPL ADM5 SNRPD2 CDR2 MRPL14 SERINC5 ZBED8L SAT1 SLC48A1 EEF2 SCAF4 ADAM15 RASSF7 PECAM1 PEF1 CXCL2 CPVL IRAK3 ATP2A3 TM4SF18 VASP ENY2 CYP7B1 TXN2 RANBP1 SEMA3E CYP4F12 LDHA PNMT SLC39A14 PPM1F TDRD6 SAT2 EIF5A NDUFB9 URB1 ATP6V1D COPRS NEDD9 ATP11A NONO IMPDH2 SPOCK1 GUK1 ZFYVE21 PTPRF TP53I3 CD58 PHKA1 AREG XYLT2 SLC25A20 CCDC85B TUFM MRPL51 ID3 C1QBP PHYKPL SLU7 PDAP1 VPS51 PIK3R3 BTF3 ARL4C S100A16 ROR1 PLA2G5 SLC16A1 MTRF1L LAMTOR1 SERPINH1 MAD2L1BP AQP1 PLIN2 PARVA DYNLRB1 TM6SF1 B4GAT1 SLC24A1 RSL24D1 LPCAT4 MZT2B VAMP5 CAV1 PTPRJ MGAT4C SLC44A1 EIF4A2 BCOR NUDT2 EFEMP2 GLRX5 COA3 HLA-DRB1 TMA7 RNF19A CDS1 S100A4 TRA2B UBALD2 PDZD11 AKAP12 MAP4K3 SGTA BAG3 CD74 YIF1A ALKBH2 NARF BTG1 PDCD5 PIGX MAGOHB ILF2 AP2S1 BEX3 TPI1 COX7A2 SRP14 UCKL1 PLEKHA7 SH3RF3 DUSP23 ABCG1 CCT7 HEXB NFE2L1 DUSP1 EXOSC5 ZBTB20 PERP EEF1D KCTD7 NRCAM TCN2 OSBPL6 CD63 ANKRD44 PA2G4 GPATCH2L SH3RF1 ANXA5 TACC1 PTPRB GAPDH TSPAN15 NOD1 SERTAD1 PGAM1 EML1 SIVA1 RHOA SLC38A2 COL8A1 GAS7 COX6C CXCL1 LGALS3BP TMEM208 ITGB1 PTEN ZNF385B TRIM22 FOS HOMER2 DYRK1A SRSF3 CITED2 ATXN3 MPST AIFM1 LAMC1 EID1 SHKBP1 BSG B3GALNT1 CETN3 S100A10 CX3CL1 MCTP1 CHST11 TNFAIP2 MARK3 ADRM1 CST3 SLC25A29 SURF4 METAP1 CMTM8 MAP2 UBP1 CLEC2B PLLP EPB41L1 CORO1B CCDC68 CLEC4E COXFA4 CHD7 MDH2 PTGES3 VSIG10 GPR146 SH3RF2 NDUFA6 COX5A IL18R1 PABPC1 GSTZ1 SSR2 RASGEF1B PLEC PDCD7 SF3B6 DTL COL15A1 PPP1R15A KLF9 SMIM3 TBC1D2 DYNC2H1 MXD4 ZNF273 GPS1 GBP4 KCNMB4 JAGN1 IGFBP7 TBXA2R AKR1C3 MINK1 NEK4 PTP4A2 ARL6IP4 ELN CRTAP IFI44L TNFRSF21 SOCS3 FSTL1 FKBP2 GAS6 BTNL3 HLA-DRA SNCA NFAT5 DNPEP TNIP1 RABGAP1 DRAP1 CRYAB CAP2 LDLRAD4 SRP9 MRPL9 ZNF444 CDO1 WBP4 GPRC5B NDUFS8 NDN UBB MAFF LAPTM4B HLA-DPA1 ALKBH7 CASP4 MTURN CTNNB1 NDUFB7 SOX13 ARRDC4 EVC RCC2 MAN1A1 HMGN2 RNF4 TSC22D3 HSD17B11 UQCRB ENAH MTMR2 SLC25A5 SERP1 TANC2 SNRPF NPC2 IGFBP4 CLSTN3 NBL1 TCP1 GRB14 MLF2 TIMP2 ZNF470 PPA1 TSEN15 GSDMD ANXA3 HOXB6 HIGD1B SEC11A ARHGEF12 FBXL20 TIMM10 DPM2 HDLBP LYST FLT1 BTNL9 PDXK GPD1L PLA1A MARCKSL1 EIF1 TSPO PRRG4 CSGALNACT1 LIFR BNIP3 FKBP5 MCU ZNF704 RAB13 TFCP2 ACADVL TMEM109 FBLIM1 PTTG1IP MTR ATF5 SF3B2 ABCC10 TXNIP ARID5B IGF1R CDA GMPS GBE1 BLVRB DGKD ARHGAP31 TPM4 TP53INP1 TMEM51 CIT VEGFA CBR1 ANXA1 GALNT15 MCL1 EIF3K AMT TCEAL9 PTPN2 MT1E PDGFD RCAN2 FOSB RBM3 TNRC18 PEPD OAS1 PPP1R13B WDR3 AMPD2 IL32 RXRB BRD2 RFT1 KLHL13 CD59 FBLN2 DBI NDUFA1 RIPOR2 FLT4 DUSP6 ICAM1 NTMT1 PSMA7 EMILIN2 IGFBP5 GLUL HSPA9 MTO1 GEN1 TIMM13 RBP7 POLR1B HRCT1 CKS2 ITGA2 DMXL2 RAN LGR4 SET FBL CDKN1A MAOA ANAPC11 STK4 ROBO1 ARF5 UPP1 SAP130 SH2B3 GSTP1 BANF1 TUBA1A PLEKHH3 RGS16 EBNA1BP2 FSCN1 DRC8 PRDX6 GSN KRTCAP2 PIM1 ACKR1 LGALS1 EPB41L3 PCK1 GJA4 TNRC6A SF3B3 LRRK2 ZNF138 FUT8 UQCRC1 HSDL2 ACTG1 HNRNPA3 PDLIM1 COTL1 SH2D3C CYP4B1 NUBP1 LRRC59 IFITM2 CHRM3 PRICKLE2 PLK2 PPFIBP1 EXD3 HIF3A ADGRL3 SPNS2 SVBP MYO18A GNG5 COMMD7 IER5L CFL1 CXADR TM4SF1 ZFP36 COMMD6 PRMT1 PEBP1 SOX18 PRKAR2B DYNLL1 PHF3 PDK4 SLC25A39 XRCC3 NXT1 ZMAT3 ZNF219 OSTC ELP4 IER2 FNBP1L PTCHD4 EMC6 FAM162A SNX17 SEC61B BOD1 FKBP10 OST4 TMSB10 ZBTB16 RAPGEF4 JAG2 ARHGAP42 HEATR1 CAPZA2 CCT6A ANXA2 RNF7 DAPK3 COL1A2 NPM3 GIMAP5 ABCD4 NPTXR MYL6 MME CTSA SLC25A3 INSIG1 PPIA PSMC3 HLA-DQB1 C19orf18 RCN1 KDM6B TXN UQCRQ LMNA NUCLEOLIN COX7C FBXO34 LONRF2 TEP1 CXCL8 SCAND1 UBA52 HLA-C UBC MRPL36 TRMT112 IL4R EIF4A3 CSTB CHMP5 GRWD1 TUBB CCSER2 PGP OLFML2A FBXW5 LOXL2 JADE1 GPR4 RANBP9 DST ARHGDIB CAPZB DPP7 TOMM7 GALNT18 QKI PSMB6 ATRNL1 HMGB2 RNF181 BIRC3 MSI2 SULT1B1 SRGN TSPAN7 SQSTM1 CLIC1 MRFAP1 MMRN2 KLF4 MAPRE2 MAMSTR SDCBP SPRY1 GSTM3 STX12 CSRNP1 KLF6 MAP2K3 GRHPR TMC5 PTGDS JAM2 RGS3 RTN4 CENPL RELN TNFAIP3 APOL4 PRELID1 LMAN2 LFNG ACTB UFC1 ZNF350 CCDC88C BCL6B TACR1 SLC12A2 EGFR IGFBP6 PRR3 MAPK10 LMCD1 FOSL2 MYBBP1A TRIM38 EPB41L5 CTTNBP2 GTF3C6 PPIB EGR1 SLC35A3 PXDN RBP1 SOD1 SAP30 HSP90B1 MYL12A PIK3C2B SLC16A13 AKR1B1 PINK1 DPP8 UQCR11 RASD1 MEIS2 ATF7IP2 HERPUD1 NOA1 SGO2 SUCLG1 FCGRT NTN1 SASH1 CFLAR SNX24 DACH2 YBX1 STK39 SPTLC3 LAMB1 HIP1 YBX3 CERK HSPA8 DPP9 PSMD8 APOL2 OCLN FAM89A VDAC3 SNRPC NEK5 CTSC PPIP5K2 CNDP2 HINT1 PAPSS2 UNC5B PSMC4 SELENOT TRPC6 EIF3G STIP1 DAPK1 JUNB ITGB4 MGAT4A NEBL CHST3 NSRP1 JAG1 RSPH3 UQCR10 ISCU WLS SH3BGRL3 ARHGAP23 TRAK1 CD14 TUBA1B CLIC5 COX5B TMEM70 NDUFB10 ORAI2 PDZD2 CYSTM1 LPCAT2 CSRP2 SIRAL2 RAB12 RNF125 PEA15 OGT SLC26A2 HMGA1 EEF1B2 SAP18 KLHL3 HSPE1 PLCL1 EMP3 PTMA P4HB SLC46A3 FABP4 SIRT5 ARRB2 PDGFB ZYG11B EZR APOLD1 GPX4 PKHD1L1 GADD45B CEP68 PPP2R1A UBXN1 DSP DISP1 NDUFS6 NDUFA8 SF3B4 ADCY5 ARHGDIA SH3BGRL PSMD4 YBEY UROS SFR1 TMEM255B NFE2L2 SNU13 FAM107A SEMA6A PPIC TMTC1 EXPH5 TPST1 TRIP4 NOP10 SPIDR UGCG CHLSN GPRC5A CHMP2A MAP3K8 FGF2 ANXA7 SERPINE1 PCDH7 ANGPTL4 HES1 VAPB SLC2A3 SLC27A4 IRF2BP2 CH25H NDUFS2 PSMC5 JUP RPGR AP1AR CLTB PMP22 ARRDC3 PTHLH PFN1 CASP1 TMED9 DDAH2 ASS1 ADGRA2 PDGFA CCDC92 ALG10B ANP32A PPP4C P2RY6 SMIM19 MPP7 TANC1 UQCRH PCLO BUD13 CALR XRRA1 BAD ESRRG APRT TCEA2 C19orf53 UBE2I URM1 NDUFB2 COX4I1 WDR45 ABCA1 ZNF827 IFITM3 TEX264 HMGN4 FAXDC2 TGFB1 PLVAP EMCN ITM2C CD93 BTNL8 PLEKHA6 PTGS2 NFKBIZ UBE2S CALM3 TALDO1 PSMB8 SYNGR2 SPSB1 B3GAT3 PRR29 STEAP1B WDR1 ZNF83 GGCT FOSL1 MRPL32 EDF1 DDX39A SLCO3A1 KDR AURKAIP1 PFDN5 SEMA6B ATP10A DDRGK1 NDUFA3 NACA GNS CCL2 TLN2 FZR1 TMED10 IL6 PREX1 CAT RAB8B ATP1B3 IDO1 ZNF808 NPM1 FIS1 WBP2 S100A11 RNF114 PRDX1 LYN TMEM223 S100A6 ZMYND8 DNAJA1 MAMDC2 EIF5 RAD23A DPH5 NDUFA2 MALL TAOK3 CKB CAPRIN2 NR4A3 CDC37 DNAJC8 FBXO21 ISG15 COPE SDF2L1 GABARAPL1 CRYL1 IFT140 FKBP8 CAMLG NCOA6 MT1M POLR2L POLG2 ACE SLPI TFRC TAPBP GATA2 CPNE5 SORBS1 COX7A1 SGCE AHCY

Column: 43587_2026_1247_MOESM6_ESM.xlsx-Comparison_congruent_genes-Unnamed_1; 43587_2026_1247_MOESM16_ESM.xlsx-Exteneded_Data_Fig_4f-Extended_Data_Fig_4f_up
Genes (287): PRICKLE2 TAOK3 FBXO21 SLCO3A1 EMP1 DPP7 SF3B2 CAPZB CTSA ANKRD44 SLC25A39 EPB41L5 S100A10 PTCHD4 SORBS1 CLIC1 RAPGEF4 RPGR RIPOR2 TMED9 KCNMB4 GIMAP5 CDKN1A SAT2 DNPEP SSB YBX1 ANXA1 HRCT1 COX7C IMPDH2 TUBB WLS MEIS2 TRIM38 MSI2 ARF5 AURKAIP1 SPRY1 RASD1 FBLIM1 PPP2R1A EGFR DAPK3 ENO1 TOMM22 EBNA1BP2 KLF9 ANXA3 SCAND1 NFKBIZ LPL BAD TMEM51 PSMB6 SRP14 MRPL9 LMAN2 PPA1 INSIG1 TSPAN2 NFE2L2 FAU ATP10A PKHD1L1 MYL6 RANBP1 PHKA1 TMEM70 MCL1 TNIP1 C19orf53 MALL NFKBIA SEMA3E ARID5A SULT1B1 STX12 EMC6 PCLO CDA CCDC68 SLC46A3 MAMDC2 VPS51 SUCLG1 EEF1D TAPBP RASSF7 GSDMD HES1 PRRG4 HLA-DPA1 COX7A2 TPI1 FOSL1 UBXN1 TNFAIP3 MTRF1L ARID5B BTNL8 COXFA4 EEF1B2 GRHPR SLC2A3 WDR45 PGP UGCG FAM107A COA3 CCDC85B RAB12 SDF2L1 LRRK2 MRPL32 UBALD2 CNDP2 CYP4F12 CHMP2A MDH2 LYST ELP4 HERPUD1 UQCRQ KLHL13 RAB13 NSRP1 TM4SF1 MPST SET MME ALKBH7 ATRNL1 PLIN2 FBL MT1E FGF2 HLA-C SNX17 FKBP2 EIF1 HLA-DRB1 RTN4 CDO1 PGAM1 PEA15 GRWD1 SELENOT CCT7 EIF3K EIF5A BNIP3 APRT AREG SMIM3 ANO2 IL4R GPRC5A TMTC1 FBXW5 GPS1 P4HB EEF2 ICAM1 SRPX HLA-DRA FLT1 MAFF MARK3 TRIM22 CCDC92 TOMM7 RAB8B GSTM3 ARL6IP4 DMXL2 UQCRH CSTB SLC25A29 PABPC1 HIF3A RBP7 GBE1 ARHGDIA BIRC3 SHKBP1 COX7A1 WBP2 TACC1 CXADR RASGEF1B CFLAR GSTP1 ZMAT3 COL8A1 RSL24D1 MRPL51 IL32 EIF3G HLA-DQB1 SH3BGRL3 GALNT15 PTMA CLEC4E EZR S100A16 TUFM PRKAR2B PSMD4 YBX3 COPE NDUFS6 CKS2 ZBTB16 IFITM2 SERPINE1 ACTB PDK4 BTG1 SYNGR2 FKBP5 PLEKHA7 PPFIBP1 HMGA1 B4GAT1 MARCKSL1 DAPK1 URM1 VAMP5 CYP4B1 PTPRF PTGDS MZT2B BANF1 ACTG1 CMTM8 COX6B1 SNRPF BTNL9 PSMA7 TALDO1 MTURN HOMER2 IRAK3 NEDD9 LRRC59 CSRNP1 ACADVL C1QBP PFDN5 PPIB DISP1 SAP30 GAPDH SEMA6A MAOA TMA7 WDR1 SGTA TUBA1B MCF2L2 HEXB CAPZA2 PLEKHH3 FKBP8 SPOCK1 DRAP1 UBC KLF6 CD74 PERP PA2G4 MGAT4C SLPI CLIC5 EDF1 FZR1 PTGS2 UQCRC1 S100A6 CXCL1 AKR1C3 EPB41L3 TRPC6 CXCL8 NDUFS8 FAM89A

Column: 43587_2026_1247_MOESM6_ESM.xlsx-Comparison_congruent_genes-Unnamed_11; 43587_2026_1247_MOESM16_ESM.xlsx-Exteneded_Data_Fig_4f-Extended_Data_Fig_4f_down
Genes (135): ARRDC4 UBIAD1 ARHGAP42 PXDN IFT140 SMIM19 IGFBP4 DPH5 RBP1 PIK3R3 ACE COL15A1 EMCN GNS ATP11A SVBP RNF4 OGT RCC2 ATP6V1D EXOSC5 KRTCAP2 NOA1 SLC38A2 SGCE CAPRIN2 PLVAP CTSC EMILIN2 PLK2 GPR4 THSD1 SH2D3C JAG2 LPCAT2 BCL6B PDGFB LFNG NUDT2 HMGN4 MGAT4A SOX13 HIP1 GAS7 PIK3C2B RANBP6 CSGALNACT1 COL1A2 SLC39A14 TNFRSF21 SLC24A1 MMRN2 MYBBP1A LAMC1 ITGA2 YBEY PRR29 ABCA1 NUCLEOLIN PTPN2 ADGRA2 TSEN15 TCEA2 TBXA2R PREX1 OSTC FKBP10 RCAN2 EIF5 SOX18 PDGFD ZNF790 SLC16A13 SLC48A1 ZNF138 LAMB1 MYO18A CCDC88C GMPS PCDH7 OLFML2A SHC1 RANBP17 KDR SH2B3 ITGB4 SEC61B B3GAT3 POLG2 CHRM3 NFAT5 DRC8 IER5L RGS3 CD93 TM4SF18 SERPINH1 PLEC GPRC5B NR2F2 IGF1R CRTAP HOXB6 VWA1 SFR1 TIMP2 COMMD7 UNC5B CEP68 MTO1 LYN ZDHHC14 ARL4C UCKL1 PECAM1 MAPRE2 TSPAN15 FSTL1 TMEM223 FLT4 DGKD NEBL CSRP2 MAGOHB ANP32A JAM2 ALKBH2 FBLN2 NOD1 RFT1 CYP7B1 WDR74 CLSTN3 SEC11A ZNF808
